Paper: PMC4760099
Gene lists read by software from the paper's tables and supplementary files (Rummagene). Names were converted to human gene symbols, whatever the organism studied; row order is not kept.

Column: v1.xml-Table_2-Gene_Symbol
Genes (6): BIRC3, CYP24A1, GLUL, ITGB3, KDR, SLC1A1

Column: v1.xml-Table_3-Unnamed_0
Genes (5): BIRC3, GLUL, ITGB3, KDR, SLC1A1
